Gene lists read by software from the paper's tables and supplementary files (Rummagene). Names were converted to human gene symbols, whatever the organism studied; row order is not kept.

Genes (2394): DSCC1, ADGRL3, COL23A1, BFSP1, LPA, NGEF, H1-2, STK17A, DLGAP2, NOX3, MINAR1, ANXA8, MRTFB, SPRY1, ENOX1, RTBDN, NLE1, C1S, CORO7, ATAD2, SYT2, ASPNAT, FAM20A, WDR54, TCTN2, SPAG6, MTAP, APOC4, MICA, ALOXE3, NAV3, BHLHE40, ADAMTS3, VAT1L, SIAH2, TRABD, RHBDL3, BANK1, ZIM2, THEMIS, CFD, HYAL1, OPN1MW, AP1S1, TMEM107, HBQ1, ATP2B4, CIMIP6, IGSF10, SYTL2, RRP7A, RILP, MATN2, FEZF1, MYL5, HSD17B14, SMIM19, SEMA3E, TNFSF13B, CKS2, PIK3C2G, KIF15, TRIM6, THNSL1, CCDC142, CAMKV, PRKG1, KRTDAP, REEP2, TTC9B, TMEM108, USP13, ATG16L1, PSORS1C1, RUSF1, KANSL1, RAB40AL, FABP5, EPCIP, LRRIQ1, RTP1, COL7A1, KRTCAP3, CCDC85A, TXN, NOCT, TAF4B, DCLK2, SCNN1D, EYA4, LRRC42, ZBTB38, UCHL1, ONECUT1, IMPA1, LGALS1, TSPOAP1, RYR3, BHMT, POLE4, SCGB1D1, ELMOD3, DMP1, CCSER1, PLCD4, ARHGEF5, DPH5, SPINT1, DYDC2, TNN, UQCC2, NUDT17, RGR, ZBTB7A, SH2D5, DENND6B, OSGEPL1, CTXN3, SCN1B, CYBB, RXFP4, MAP2K6, ASPG, LGALS12, BID, SYT17, FOXRED2, EDNRB, XYLT2, DTWD2, CREG1, FHDC1, BORCS7, CCDC181, SLC16A7, PLCB4, TUBB2A, FIGNL2, IQCJ, AS3MT, BCOR, ACSL3, EFR3B, CFAP144, RRM2B, CYP2C18, ATF6B, WFDC2, MAST3, TOX2, DGKB, SYT10, CD68, ANKRD16, TMEM59L, ST6GAL2, CCDC39, CFAP276, PRRT3, MTRF1, FZD2, DSCAM, RPL36, ZNF821, FRAT1, AFF1, MMD, IL34, SLC38A5, CD247, BICDL2, DDX54, CHRD, C1orf50, INPP5B, EFNB2, SLC25A12, PKD2L1, GFRA2, MSANTD1, FAM181A, FRMPD2, C2CD3, LRRC34, SPATA4, IFT22, CFAP68, NMNAT3, CPSF1, NEB, PTTG2, CDIN1, SHANK1, TENM4, EXOC6, SCAF11, RAB34, FYB1, BLCAP, ADGRB3, HPCAL1, ADGRL4, TWIST2, CYS1, MAGEH1, DNALI1, RSPH1, GP1BB, KDM7A, MYB, ALDH1A3, GUCY1A1, NR3C1, TSPAN33, GABRA2, CDH7, ACOT12, LYPD5, LGR6, SIL1, FANCC, PDIA5, RFK, FBP1, PPARD, SMYD2, TTC29, KLHL13, GRIN3A, PRKCG, LIN9, DDAH2, POU3F2, GIGYF1, TM2D3, MAP3K6, LIN7A, INPP5F, PTPRD, WDPCP, RPL39L, DND1, KCNG3, ELL3, ADAM28, PRKCD, ZNF268, ARID2, AP3M2, GNB2, NAA10, CYB5D2, HSF4, STK25, ARHGAP12, C1RL, CITED4, ADRA1B, GPT2, RNFT1, VAV1, EPHA5, C8orf34, GPRIN1, RNASEH2A, SRM, PCDH10, RPGR, PGM2L1, CEP76, PRR16, TRIML2, SIDT1, ZNF443, PLAGL1, GPHRB, IL1B, CPXM2, GNA14, MEPE, SYTL1, NT5DC3, SFI1, IER2, TBC1D10A, MEST, GNRH1, DNAJC5G, KCNJ1, RMC1, TSEN34, TSHZ1, SNX3, RTL9, SSTR2, GNB4, ABCB10, SOX4, MPHOSPH6, NCALD, EXPH5, SCUBE2, PCDH8, CDH9, ONECUT3, RPL32, UMPS, COL13A1, BACH2, TMEM268, RAB36, ZFAT, MAP2K1, UBE2L6, EDNRA, LMO1, NIT2, PLAC9, CALML3, DDN, PLK5, CYP46A1, SPATS1, HIVEP2, OXGR1, CCNA2, GSAP, MKNK1, DPP8, FKBP14, RTL6, ST3GAL5, LUZP2, H1-0, TTLL5, SKAP2, PATE2, BABAM2, ATP13A3, CA4, OCA2, LRRC3B, NPTXR, PRB2, FGD3, MYOZ3, SUB1, OXTR, NCOA3, LRRC56, DNAAF1, RBM24, ZNF224, KCNA4, ENKD1, ACVR2A, MAD2L2, GPR6, WNT10B, FZD8, GABRA3, RAB37, SEMA5B, PLCB1, FKBP1A, LDHAL6B, GSTO2, IFIH1, TCEA3, CACNA1S, CARD9, PID1, LRRC7, CTSA, ATP4A, YJU2B, NSMAF, MACROD2, TMEM272, LTBP4, TNIP1, VDR, TDO2, MS4A8, ADAMTS9, OR6C2, XKR6, MED19, BEX2, SYNE4, CAMK2G, TGM1, PHPT1, SLC10A4, MYL12B, YJU2, CROT, SIGLEC11, BEX1, GRM4, PCBD1, OPHN1, MTPN, CKMT1A, KCNS3, CAPN12, LRRN1, SIX3, MGARP, RBAK, DAW1, GHR, CIB1, CPNE9, C9orf72, YWHAZ, C12orf57, ASTN1, SPTSSB, LRRC8C, TIFA, GLA, ITGA2B, MRPS26, ISOC1, RAB27B, CAMTA1, SSBP4, BRINP3, CAPG, TMEM17, CALML6, PVALB, THBS3, HS3ST5, PHTF2, ZNF711, CLVS2, LCA5, FABP7, RSPO3, SNRNP27, HYI, PRC1, CUX1, RPS18, STON1, CNFN, TKFC, CD5, CALB2, HLA-DOA, LHX2, CENPVL1, IL13RA2, LRRC55, STAMBPL1, ACTR5, CNTN5, RAD51AP2, SCN1A, ADAP2, CCNYL1, CTNNA2, SMARCA1, CENPF, CNTN3, ITPKC, PROC, OR2AK2, CORO1A, RPL12, DTX1, CEBPA, TTBK2, PPP1R26, ANXA13, ADRB1, CSMD2, PSIP1, SYNPR, HS3ST1, FZD1, XIRP1, PEA15, LAG3, NETO2, FAAH2, AGO1, SLC60A1, SMAD1, NXPH3, PDE10A, CCNA1, CFAP69, SLC22A10, ST6GALNAC6, OR5AK2, H4C2, LRRTM1, EXD1, SMPD2, SEMA4A, MYBPC1, FAM76B, MAML3, ANKRD55, MRPL48, KCNB1, ITGA11, DHRS2, CAMK1, IFNE, TAS2R13, GSTT1, LYPD1, SEMA3D, OSBPL3, CACNB4, L2HGDH, CRYGN, AKAP5, LRRC24, PLGLB1, CHRNA1, MAB21L1, DHX16, C3orf70, C3orf52, BRWD1, CMTM8, DMC1, FBXO6, NDST4, ORAI3, YPEL4, ABCA6, DOT1L, CAMK2D, KDF1, MANSC1, GABRG1, HELB, SNCA, FES, MAMLD1, UST, BDKRB1, RHOXF1, SAXO4, SLC1A4, FAM20C, NAGPA, DNAH9, UROS, TCAF2, RBBP8, RXRG, KLHDC1, SLC4A9, ARL4C, DCTD, SCN5A, SPRR2G, LAMB1, NME7, MIX23, PIM2, VASN, SERPINF1, MAP9, CARD16, ERC2, PACSIN3, IFNLR1, ITM2A, EID2B, SLF1, STYK1, NR2F2, NPR2, LOC728743, GDPD2, UBL5, VCX2, RYR1, NRIP2, SCN9A, AGAP4, RGS10, TBC1D26, SAMD14, EML5, GRAMD1B, HOXD13, NOD2, TMEM205, SRPK1, CACNG2, TLL1, FADS6, ZFAND4, ARHGAP27, NOP53, ANKRD29, LONRF2, ACOT2, FOSB, PIK3R3, SLC35E4, SLC19A2, BNIP5, CDK20, FSTL1, AZGP1, CPAMD8, CLXN, RTN4RL1, GRID2IP, KBTBD2, SPINK8, PRMT7, NUDT14, PTGS1, CWC22, TMC5, SP8, DQX1, BIRC3, PELI3, SUSD1, SH3RF1, GTF3C6, HTR1F, E2F3, ATP6V1C1, TERF1, ZDHHC12, SIRT4, CFAP45, TMTC4, RCC2, COL21A1, CCR10, TBC1D8, IZUMO1R, ODAD2, VTI1B, CCDC184, MGST2, LRRC49, PWWP3B, KBTBD3, TADA2B, THAP10, SDR16C5, AFTPH, ZFYVE19, RRAS2, INTU, GTF2F2, NEXN, VIT, RSAD2, SLC26A4, NAGK, RAP1GAP, ENO1, PPP2R5D, TTYH3, LIPH, ZNF407, SLITRK3, CLGN, GNAS, TNF, UHMK1, MED16, SNTG2, FGF14, SV2C, KLK5, CLSPN, MB21D2, STX1A, USP45, KLHDC8A, NR2C1, CDH12, H1-3, PIK3CA, ZNF619, OBSCN, GLS2, DRC5, INTS8, PABIR3, ACAN, MAPK1IP1L, ITFG1, RBP4, UQCC6, TRIM7, PAQR9, OSBPL1A, METTL15, DHDH, CRMP1, IGF1R, WDR86, TSPAN13, EYA2, PIM1, CAPZB, FXYD6, PPP1R42, ARK2C, KBTBD8, NR2E1, ZNF740, CFAP96, TMPPE, PXYLP1, ABCC8, ZNF75A, NPY1R, NFYC, MCUR1, CEP15, ZNF521, EMILIN3, USP2, LHFPL3, PCP4L1, CTXN1, PCDHB11, EPN3, GPR20, PKNOX2, PARVA, MBNL2, GNG10, RNF208, CCNO, ERI3, PRKCA, HCST, ANKK1, TDRD1, C17orf100, PDXP, USF2, FAM110A, PLAAT1, CHID1, PEG10, GPRIN2, RASGEF1C, SLCO4C1, LUZP1, TDRD9, CASP8AP2, SLC38A11, IL6R, EARS2, ALDH9A1, NHLRC1, PPARGC1A, MIS18BP1, MYO16, MSRB3, PTPRQ, RAD54B, HECW1, WDR31, WFIKKN1, PACRG, DDRGK1, NADK2, FBXL15, AK7, FBXO2, STK32C, DOK1, WHRN, TMEM106C, KCNH6, CNNM1, STAR, C6orf52, SEMA6D, UMODL1, PLCB2, RFX7, LRCH2, SLC36A1, KCNK12, MAP3K19, TLR7, LSM4, PCDHB8, CALB1, AHI1, SLCO4A1, NT5DC1, UCHL3, SLC24A4, TEKT2, RFPL1, SPICE1, DPYSL3, PRR4, TEX26, BCO2, EFR3A, PGA3, TOX3, CFAP300, THRA, C11orf52, ALOX5, ITPK1, ARRDC5, CNTF, PANK1, SPDYC, JCAD, KCNG1, ZNF544, CFAP119, NTNG1, DUS1L, NUPR1, SCRT1, DCLK3, MAS1, SEZ6, TMEM45B, PDYN, CCDC68, PLGLB2, TMSB10, CCDC136, TRPC3, SLC27A5, SLC45A1, TFPT, STXBP5L, FMN1, BMP8A, RAB40B, LDAF1, XK, IDNK, STK32B, DTNBP1, CARD19, PPARGC1B, PCGF1, PIANP, POU6F2, MAB21L4, FSTL5, MYO19, ENC1, DCAF8L2, MUC19, TMEM132D, KNDC1, POSTN, USP28, CA10, PITPNM2, RPA2, CDK13, PLPP7, EYA3, SPIN3, RNF148, OTUD1, SPAG8, LANCL2, CRHR2, GSE1, MINDY4, GRIN2B, MED24, TMEM176B, EGFL6, USH2A, MTCH1, PSMD6, SOCS5, LGALS7B, NOP58, GSKIP, GCNT1, INSIG2, PDZK1, ST3GAL6, GREB1L, NR1D1, PRL, ELFN1, P2RY13, RNF113A, NICN1, PRPH2, TSPAN1, DLG5, PAX6, OXCT1, MORN4, ARL16, C4orf33, RAPGEF4, TIAM2, SLC35F2, GPX8, GARIN5A, SYCE3, PLBD1, RASSF1, FREM2, DACH2, SLC22A9, CCDC138, ADRA2C, TCTN1, LOC728392, TAF10, CITED2, TRIM54, BCL2A1, CACHD1, CRYM, LRRC61, BDKRB2, RHOC, RASL11B, IRF1, ZSWIM4, ZFP28, PTPN9, HES4, CCDC148, STRC, PPM1N, RNF7, TRIM32, VWC2, MOGAT1, GABRB2, KCNIP1, PTTG1, BCL3, ZCCHC18, HTR2A, ZNF385B, ZFYVE28, TUBB, ZNF385A, EIPR1, SOX11, IGFBP5, TXNL4A, HTR1A, HAUS5, C1QTNF12, COX10, H4C13, SRRD, PXDNL, NEURL1B, DNAJA4, PCDH19, PDE4A, PTPRA, KCTD4, IFRD2, IDH2, GABBR1, CTNNAL1, ANKRD30A, MSH4, TXLNB, BHLHE22, TRPC4, ANO3, MEIOB, H4C5, ACTR10, CYRIA, SLC25A22, TFEC, PCSK1, FAM107A, UXS1, SGSM2, CLEC4G, PCED1B, ENTREP2, ZNF280D, DNPH1, KCNAB3, NEXMIF, GGCT, GPC5, ZDHHC5, SANBR, PRDM8, MADCAM1, FKBP7, TIPE1, ADAMTS13, TLE2, AIF1, H4C1, AK8, PLPP4, MLNR, DHRS4, SETD7, PMVK, CREM, PECR, CPNE8, SP3, NR2F1, GNB3, SAG, ZNF555, PTGFR, THOC1, SYT6, EHBP1L1, NEDD4L, VCX, HAUS8, PCDHGA3, CHAF1B, ARMC10, GPR25, ASPHD2, EEPD1, GGT6, MIER3, PLA2R1, VIPR2, SPC25, SORCS1, SPAG5, ZNF586, KCNA3, RGS20, EHD2, COL5A1, VSTM2A, BEND6, NT5M, ERICH3, PTGER3, RSPH10B, CDH4, TMSB15A, PDGFC, SULF2, RGS18, ETNPPL, ARRB2, RASIP1, VPS37D, KCNRG, MYNN, LAMP5, GMFB, CMKLR1, STRADA, HR, POR, CRABP1, VSIG4, KCNT1, ARHGAP18, ZCCHC12, MTG1, TCERG1, PCDHGB4, DCLRE1A, PCDH12, OSBPL6, EPB41L4B, CSMD3, ST6GALNAC5, SMC2, PAK5, TAS2R10, DLL3, PPP4R4, AIFM3, SLC38A2, PYDC1, SPMIP8, RRAGD, PRXL2B, NR3C2, WLS, SAV1, HPCAL4, ZNF165, SEL1L2, CACNG5, PMAIP1, WDR97, PDGFB, RBFOX1, USP42, PTRHD1, MAP3K3, ANKLE2, PLAGL2, IGSF5, NUBPL, NPY5R, ECM1, CREBRF, PHEX, CYB5R1, ZNF44, CAMTA2, BTN3A3, FRMD3, TINCR, N4BP2, H2AC8, GMPR, CSGALNACT1, PENK, CMYA5, REEP5, FAM131B, PRMT8, MAGED1, FREM3, SETD6, FKBP5, MITF, SLC24A2, CYP2C19, MMP3, TRADD, PARP2, BTN2A2, NELL2, RHBDF2, ATP8B4, ZNF615, CATSPER2, LYRM9, PCDH7, UBE3D, PSD3, IRF6, GLOD4, KANK4, GABRB3, PLD6, CA11, SLC15A2, ERICH5, UNC13B, SLC30A3, MT1F, CCDC152, NKAIN3, GSTA1, AP3B2, NDP, RSPH9, KCTD15, GPR137C, ZNF620, ACVR1C, IL1RAP, RAPGEF6, MRS2, MROH1, MZT2B, CEP162, IL7R, MPHOSPH9, ZDHHC18, KL, MC4R, GINS2, MREG, A1BG, ADCY2, GALP, GLB1L3, CXADR, KNG1, HRC, GMFG, SERPINA12, CDS1, SLC12A5, PPM1J, ADAMTS8, ODAD3, HDC, GRIN2A, CDH8, OR10G4, CPT1B, TMEM145, KCNA2, TMEM81, MOGAT3, TAS2R43, CPLANE2, EZH2, ANKH, TENM2, MLIP, C1QC, ANXA11, FAM43A, TP53I11, CDK14, MX2, RELL2, GRP, DRAXIN, CD276, PCDH15, BMP8B, QRFPR, CPNE3, TAC3, TANGO2, HMBS, PCDHA11, CETN2, LPIN3, SETDB1, SIX4, OVGP1, AMN1, EXTL2, STON2, DAPL1, ST8SIA1, LRFN5, ULK3, NIPAL2, DENR, GRID2, CASK, TRIM52, SCPEP1, AIM2, SBSN, SCN3A, DCP1A, RIMKLA, LRRC38, P2RY12, MYO5C, COCH, ADM, RP9, CIT, RCC1, OR2L3, DYNLT5, MATN4, CYTH4, BMAL1, FGGY, LRRC4, WIZ, CHMP1B, FAM167B, SPMIP2, CD200, ADAMTSL1, SLC43A1, ATOX1, MAPK1, VPS37B, MAN1A1, PRSS23, PDE8B, PAPOLG, SPAG1, TMEM200A, FABP3, SAPCD1, CTSC, TAS2R9, NOL4, VWDE, LYN, TMEM47, COQ10B, GLRA3, INKA1, FPGT, CNIH2, NEK2, SHD, SPATA1, FADS3, GJA1, ARMH1, OR4N4, FOCAD, KCNMB4, LYZL4, INTS9, DSCAML1, SYCP2, RAB3C, OR2L2, VILL, MAST1, OR2M2, OR2M4, CNR1, ADTRP, GPM6A, MACROD1, EMB, INSYN2A, TUT7, FILIP1, SRL, ZG16, CPAP, LYSMD4, ZBTB8A, NBL1, MYRIP, PDZD8, NKAPL, EDIL3, CNTNAP5, RNF144A, TIMM8B, DENND2B, LOXL1, SUMO3, SLC25A44, NABP1, CDCA7, SHISAL1, B9D1, TAS2R14, ZNF436, ACTR3B, H1-4, OR2L8, RNASET2, SLC16A8, SLC22A23, PCOLCE2, NUDT2, ARHGAP28, MFAP3, MRPL33, MAPK3, ADAM23, SNX7, RGMB, SUCNR1, DCAF15, UBE2S, LCP1, ETNK2, GPR85, SLC25A34, POU6F1, IFT25, PXDN, MGST1, RET, HNRNPH1, MAMDC2, TRPM3, DNAI3, DCSTAMP, ZC3HAV1L, IL12RB2, FABP6, TRMT9B, ABCB7, CCL28, KIF12, FAM171B, GRIK5, BHLHE41, BAIAP3, CFAP52, IGSF22, TSC22D1, C1QTNF1, TRERF1, MOB1B, TIMM10, INA, GRAMD2A, IRF3, RARRES1, TRNP1, AVIL, HAS3, SASS6, YPEL1, POTED, DCAKD, CD163L1, N4BP2L1, HK3, DDX11, NIPSNAP3A, PTGER4, CGREF1, HERC3, DEFB1, BARD1, VKORC1L1, NANOS1, PSENEN, CRTAC1, ACTG1, RADX, SRCAP, RSPO2, STARD10, SPAG4, STAC, EMX1, ZBTB34, PGRMC1, SLC2A12, HTR3A, MYH7B, KLF9, SMCO4, LRIT3, NDN, NALF1, ASCL4, OR2M3, ROPN1L, PRTN3, NCEH1, RORA, EMID1, SLBP, RUNX1T1, TAS2R31, APOBEC3F, LRRC2, GLCCI1, DCDC2, FAM149A, HCN1, CD24, LMAN2L, KLHDC8B, RMP64, ESRRG, HES5, PCP4, FAM13B, PIP5KL1, RFTN1, KCNS2, TIAM1, CCDC88B, BMERB1, DNASE1L2, NEIL1, CACNG3, TAFA2, C2orf80, TUSC3, SERP1, ADAMDEC1, RASGRF1, SSTR1, ARHGDIA, VXN, CDKN2D, SLC17A6, THEM4, ZSCAN18, HMGCS1, C1R, EDARADD, GFRA1, GLT8D2, NR1D2, RAB32, PHACTR2, CELSR1, MRGBP, FBXW9, DNAJC25-GNG10, PHF12, TTC39C, CELF2, PRSS56, UPP1, TAS2R50, IGFL2, CREBZF, PLA2G3, CORT, MAT2B, SHCBP1, ARL15, CHRM2, C5orf24, VPS36, PPP1R15B, CDR2L, STARD9, ABTB3, SEMA4F, SNAP25, ALX3, CLYBL, ITGA8, PON3, C22orf39, SMPD3, FAM241B, MET, GPR160, GUCA2B, TEDC2, CORO6, SAMD15, LRRC36, COPS4, DMRT3, ZNF287, NPTX2, EEIG2, SOWAHD, CHST1, PMFBP1, GARIN1B, AQP9, JPT1, ASAH2, ARHGAP6, CTTNBP2, KCNA5, PTCHD1, RBM15, LYVE1, CHGA, RASAL3, ISG15, FOXP2, FAM110C, XAGE1B, PYCR3, NXPH1, CACNB3, ADRB2, DENND4A, GYPE, TMEM39A, OGDHL, TC2N, PDZD2, NEFH, PTK7, ACADL, ATP2B2, GLI2, IRF2BP1, TEK, NTSR2, ZBED4, ZBTB16, FAM133B, SLC26A11, ABCA7, IFI27L2, LARGE1, NEURL3, ALKAL2, CLEC11A, CIAO3, DMKN, RELT, CDC42EP3, NOPCHAP1, TAFA1, UNC5D, GPR83, UPP2, ALG3, ICAM5, MCF2L, ANAPC4, GALR1, SKIDA1, CD84, ZNF831, PIF1, LILRA1, RIIAD1, GALNT14, VSTM2L, FRAT2, TP53I3, MTCL1, CDH6, SLC16A2, PTPRG, SOWAHA, LGI2, HPCA, CYP4Z1, ATOSA, TG, ATP8B1, RWDD1, GOLT1A, MAP3K8, SCN3B, EOGT, ZNF33A, AKAIN1, NUDT11, ADAM22, COX7A1, GSTA3, MYO15A, FASTKD1, CALHM6, PPL, AMMECR1, BPHL, DNAAF19, KCND3, SLIT3, LNX2, LMLN, ADAMTS19, NRG1, TTC39A, LXN, PIGC, CRISPLD1, TTC39B, ABCA5, RAMP3, SSBP2, STK11IP, YJEFN3, C6orf47, GPR63, FAM47E, CAMK2N2, SLA, SLC38A1, CCL1, GRM1, PPP3CA, PALMD, NAT1, KLHL1, TLCD3B, IGFL3, MPP2, RGS8, TXNRD3, SVOP, PROSER2, GLRA2, LCN12, PCDHGB3, LAT, ADGRA1, AVPI1, DAP, RASGEF1B, FUT2, TMEM255A, TRAPPC2L, JAK2, GPX3, SDSL, KLF8, VAMP1, RNF150, ESRRA, DOK4, CHMP1A, KCNN3, FBLN7, PTER, SZT2, CHRNA2, ABCD2, PANX2, PDIK1L, KCNC3, CAMK4, AP2A2, ZCCHC8, LEAP2, ELOVL4, NPIPB3, EFEMP2, CCDC89, GSTM1, ANGPTL7, HMGCR, SYTL5, F12, CACNA1D, OPRM1, IGDCC3, MACROH2A2, TRIM27, CHIC1, NWD2, MRRF, CRIP2, METTL24, STPG1, LRRK2, AGPAT2, TMEM130, BLM, BTC, BCR, MICU3, TLE1, ZSCAN12, OSBPL5, DMGDH, TBC1D24, DKK3, DRD5, NPHP1, TDRD5, LINGO2, TMT1B, SLC8A2, RASSF4, DCAF11, SLC44A5, BLNK, GPR68, CAPSL, RASAL1, DIRAS1, CCDC146, RNF133, PDK2, KCNK13, CHRDL2, SARDH, CASP1, P3H1, ZYX, DOK6, DHRS7, TRAIP, CDH3, C22orf23, PLEKHH3, TMEM229B, TRMT10A, EMSY, KLHL23, NUMBL, SLC24A3, ZNF215, CPE, ZNF630, ARID3B, SHF, DCBLD1, PYGL, DENND1C, IFI27, SLC25A37, NNAT, P3H3, EMILIN2, TTLL1, OR13C5, RASA3, HRAS, ZNF446, SSH3, TCHP, GRIN1, GABRB1, NEFL, GPD2, MECOM, TMEFF2, AKAP1, TMEM215, RAB8B, ADIRF, SLC7A4, DPT, OR2M5, NR4A3, MEF2A, IL17RE, LAPTM4B, BRSK2, TUBD1, PBX4, RCAN2, ANK1, WIF1, NPTX1, WDR6, CPNE5, NRG4, VPS37A, UFC1, SFTPD, WDR17, DXO, VWC2L, EIF2A, ZNF148, SLC30A10, DCUN1D2, GAS2, SP9, RHBDD2, PER1, FBLN2, NECAB2, RGS4, OTUB2, DYRK3, STUM, FNDC9, CMSS1, PKIB, HBZ, CRLF1, NUDT10, ROCK2, EGR3, GOLM1, IL33, ANKRD34C, GPLD1, ARRDC3, DPP4, PLAAT5, RFX5, PRB4, N4BP1, E2F5, PPEF1, ASPSCR1, ZNF883, LONRF3, SLC29A1, NUF2, VSTM1, EPHA3, TRIB3, POTEF, SMAD7, SLC5A4, MIPOL1, MTUS2, CCDC196, CPLX1, QRICH2, TNS3, ACSBG2, STAG1, SPON2, SH2B3, SYN2, POLR2L, GPR88, DMRTC1B, WTIP, OR4N2, ZFTA, C2CD2L, MTARC1, GJC1, PCLAF, PDE2A, TCP10L, DERL1, FBXL16, GSTM2, SLC7A11, ATP2B3, PDP1, FAM120AOS, RIMBP2, AKAP14, GALNT18, TNNI3, MROH6, PPCS, SLC4A8, FAM171A2, PSD4, GDF1, ZNF20, LSM3, ASB5, SUGP2, HSPBAP1, H1-1, HSD11B2, PTPN3, MYH7, PUSL1, LSM7, RNASEH2C, MILR1, INSM2, ARNT, AMT, HOMER3, LGALS13, STAC2, SGCG, SH3RF2, SERAC1, GPR39, IDE, CADM1, RGPD1, WDR19, IGFBP2, MESP1, HGFAC, FLT3, SYT12, RTEL1, CNMD, TSPAN8, PTPRF, ZNF670, LMO3, SLC35A4, CEP57, SOHLH1, RORB, NDUFAF8, PTPRR, PI4K2A, CLBA1, ZNF547, UCHL5, ADGRV1, PPM1M, EIF4E1B, ANKRD30BL, CCDC90B, DNAJC12, RAG1, CHML, ZP1, IBSP, ZNRD2, PPP1R1A, ANKRD6, EPM2AIP1, GNPTAB, ZNF672, SDC3, H4C3, ZNF180, OSGIN2, ATP8A2, SHMT1, NFKBIE, GCC2, FAH, PIK3CB, ASTE1, GRIA1, DGCR8, TSHZ3, FERMT2, TRIM17, RUNDC3A, CEP83, GPR161, PKIA, CACNA1F, TPP2, TNNC2, GLI1, POLR1D, FGF18, PPFIA4, MAML1, TNK1, ASAH2B, BDNF, NLRC4, KLK10, KLF10, VWA2, CEP95, SLC27A3, LGALS2, ZNF362, FAM217B, GULP1, CACNA2D2, CFAP157, CUZD1, TMEM238, DDAH1, RPUSD2, USP3, NUDT16L1, ZNF692, WNT7B, S100Z, NFKBIZ, PDZD7, FAM117A, ELMO3, SGSH, FNBP1L, ELL2, LYSMD1, LCP2, ZC3H10, BICRAL, CDO1, CBLN1, DRD2, GNG2, ZNF30, MPP1, NECAB3, ARL9, ABTB2, ZSCAN9, SLIT1, MAGI3, LRFN2, DNAL4, UQCR11, TAS2R30, NAALAD2, CNOT6L, DCAF4, CCDC154, STOML1, MYL4, BRICD5, KLHL35, REEP6, FZD6, MEA1, HSPA4L, COG1, ARL10, ENPP5, ATOH7, MAP2K3, SLC35F4, LY6G5B, HACD4, SOCS2, ZMYND12, COL10A1, RASD2, TEPSIN, FZD9, GNGT2, LY6H, DHRS7C, CFAP90, TMEM54, ONECUT2, MTMR14, AMD1, PPIL6, MPV17L2, MAGED4B, OLR1, METTL5, TMEM132E, ZNF136, ARMCX2, TOMM6, STAT4, ZNF333, GPR34, STX8, RSKR, PCDHGC5, KLK7, PLXNC1, MYLK2, PNMT, ADISSP, PCSK5, DGKA, PGM2, PCDH11X, GSG1L, PHYH, KIAA1217, PCDH20, RMND5A, FCHSD1, STS, GPR61, GUCA1A, SMARCD3, MAP3K13, SLC12A8, SLC16A6, FANCL, JARID2, STARD5, SPARCL1, ZNF502, LHX9, MTBP, NXF2, CSNK2A3, RANBP3L, INSM1, TAF7L, ZCCHC10, RCN3, SLC27A2, CHSY3, PDGFD, DGKK, TMEM38A, LANCL3, HSF2BP, TRMT61B, SAXO2, VAV3, HRH1, FOLR2, TSLIG1, SFMBT2, PPP3CC, TTC21B, CMPK1, GRHL2, WNT3, CALHM2, RSBN1, ZNF385D, DHX58, DIRAS3, SECISBP2, MBP, TNNT1, DNAH14, GK3, ZNF449, MMP15, FGF9, NPPA, C14orf132, LRRN3, TBC1D30, CHRDL1, SST, NKX3-1, ARPP21, ZFP3, C1QL1, FLRT2, ABCC1, ZNF782, CCBE1, WDR25, DDA1, ATXN7, B3GALNT1, ANKRD62, MXD4, ARHGDIG, TTLL6, ADCY9, PAK6, SPINK2, KIF21B, MYBPHL, FGF17, FARP1, TBC1D4, CELF3, L3MBTL4, UNC13C, COL19A1, PDE7A, ZDHHC15, SRSF1, TRIM36, IGFL4, CCL27, ERVMER34-1, SCGN, HAPLN4, ZNF526, XKR4, HEATR4, CC2D2B, MCF2, AP3S1, APOC1, PCDHB14, PCNX2, RAVER2, MRC1, CENPW, ASB13, CPLX3, TMEM132A, SLC25A18, FBXO32, TNFRSF11A, AMDHD1, CSN1S1, TRIM22, PCDH11Y, CCDC24, PPP1R3B, FOXO3, RGS22, SP5, GSDMB, SLN, CELF4, DACT1, APOL5, TMEM53, FOXP1, ABRACL, ASTN2, C1QL2, BUB1B, GRM8, MMS22L, STIM1, IDI2, ZNF792, FLRT3, SHFL, DYNLL1, PCDHGB1, RIPOR2, ACSM5, CPNE6, SERTAD4, CFAP251, TAS2R45, PAFAH1B3, DHX35, NOVA2, LDHD, RTKN2, ZMAT4, TMEM263, GABRA5, CTSZ, GLIS1, AQP3, KRI1, DEGS2, CD86, KCNA6, SLC47A1, PCDHGA5, FLYWCH2, GLRX2, GPC4, SBF2, EGR1, C1orf162, GNG4, VIP, DNAH6, MCRS1, JDP2, ALPL, PTX3, FKBP1B, GBE1, FAP, PNCK, ACSL4, PTRH1, ATXN10, PYCR1, JPH4, MRGPRF, DPY19L2, FSTL4, SORBS3, BATF3, ICA1, ITGAM, MCUB, AMIGO2, LRRC57, SCLT1, GRIK1, ACKR3, B4GALT6, ZFTRAF1, PSME2, LIPI, ATP6V0A4, CRTC2, DIAPH2, ARHGAP4, SLC4A3, RGS14, NKAIN4, STRBP, TBR1, TOM1L1, ASCL2, KCNIP2, CHCHD6, CPLX2, TCAP, CD36, SAT2, DDX25, KALRN, HOXA13, GLDC, RILPL2, HTR2C, CLEC2L, PLB1, FAM216A, LAMA1, CCNI, OSBP2, ETV6, ASIC4, AP1M2, PTPRO, ECSIT, ADM5, SEMA7A, SLFN5, EIF5A2, POC1A, MDGA1, ECHDC3, PHKA2, NUDT18, RHO, SRR, RGS7, CADPS2, ANOS1, WDFY4, GDA, FNDC5, RASSF6, TSTD2, WRAP73, SMIM29, ZBTB21
Column: 41467_2018_3811_MOESM3_ESM.xlsx-AHBA_n4_diffExpr_geneList-CBLN2
Caption: 2587, somato/motor = 532, ventral attention = 30, dorsal attention = 39, control = **1**  Supplementary Data 1

Paper: PMC5897339 (part 1 of 4)
